Source: Rummagene, which extracts columns of genes from supplementary tables. Genes are given as human symbols even where the study used another organism, and not in the table's order.

Genes (75): AMOTL1, ARHGAP29, BCL2, CCND1, CD34, CD36, CDH13, CDH5, COL4A1, CREB1, CRIM1, CTNNB1, DENND4C, DLC1, EFNB2, EGR1, EMP1, EPAS1, EPHA4, ERG, ETS1, F2R, FGD5, FLT1, FOSB, G3BP2, GHR, GJA1, GRB10, HERC1, IFIH1, IFIT5, ITGA2, ITGA6, ITGA9, ITGAV, JAG1, KDR, KLF10, LAP3, LMO2, MFHAS1, MGAT4A, NCOA4, NCOA7, NEBL, NPNT, NR2F1, PBX1, PDK4, PHACTR2, PIK3CA, PTPN13, PTPRB, PTPRG, RAPGEF2, RGL1, SETX, SLC12A2, SLC6A19, SOCS6, SPRY2, STAG1, SWAP70, SYT11, TACC1, TCF4, TGFBR2, THBS1, TMEM125, USP34, UTRN, VCAM1, VWF, WDFY3
Column: Table4.xlsx-Supplementary_Table_S4-id
Caption: Click here for additional data file

Genes (9): BCL2, CD36, G3BP2, GAPDH, PDK4, PTPRB, THBS1, TMEM125, WDR4
Column: Table2.docx-0-Gene
Caption: Click here for additional data file

Genes (15): CD200, CD27, CD274, CD276, CD28, CD40, CD40LG, CD44, CD86, CTLA4, ICOS, LGALS9, PDCD1LG2, TIGIT, TNFSF9
Column: Table3.xlsx-m7GHub_database-Gene_Symbol; DataSheet2.xlsx-m7GHub_database-Gene_Symbol
Caption: Click here for additional data file

Genes (29): AGO2, CYFIP1, DCP2, DCPS, EIF3D, EIF4A1, EIF4E, EIF4E1B, EIF4E2, EIF4E3, EIF4G3, GEMIN5, IFIT5, LARP1, LSM1, METTL1, NCBP1, NCBP2, NCBP2L, NCBP3, NSUN2, NUDT10, NUDT11, NUDT16, NUDT3, NUDT4, NUDT4B, SNUPN, WDR4
Column: Table1.xlsx-Supplementary_Table_S1-Genes
Caption: Click here for additional data file

Paper: PMC9486008
